Source: Rummagene, which extracts columns of genes from supplementary tables. Genes are given as human symbols even where the study used another organism, and not in the table's order.

Genes (23): ANKRD22, ANGPTL4, CXCL8, GPR78, ZMYND15, MUC7, COL5A3, CDH23, CORO7-PAM16, HEYL, APOC1, SPINK1, SERPINB2, TLL1, TNFSF12-TNFSF13, COL3A1, IFITM1, DLX3, EZHIP, ANOS1, KRT34, LGALS2, IL36B
Column: jcav11p4683.nxml--Gene_Symbol
Caption: Table **1**  The top 20 candidate genes upregulated or downregulated in DIPG cells treated by ABC294640TM4SF19-TCTEX1D2SERPINB2CXCL8AP003419.11KRT34RP11-466H18.1ANKRD22CH507-9B2.4SPINK1SLC7A11-AS1ANGPTL4CORO7-PAM16CTD-2066L21.3AC068533.7RP11-1151B14.4CXorf67IL36BTNFSF12-TNFSF13GPR78RP11-613M10.8COL3A1IFITM1LGALS2HEYLRP11-588K22.2AC093850.2DUSP27TLL1RP11-680F20.6C1QTNF3-AMACRAPOC1CDH23TEX41KAL1COL5A3DLX3RP11-598P20.5ZMYND15MUC7

Paper: PMC7330698
